Paper: PMC8261504 (part 44 of 183)
Source: Rummagene, which extracts columns of genes from supplementary tables. Genes are given as human symbols even where the study used another organism, and not in the table's order.

Column: ADVS-8-2101458-s013.xlsx-S_Table_8_3_GSE21032-Unnamed_78
Caption: Supporting Table 8.3  Click here for additional data file
Genes (1179): A2M, A4GALT, ABCA1, ABCA5, ABCA8, ABCC5, ABCG4, ABHD14B, ABL1, ABLIM1, ABLIM2, ABTB1, ABTB2, ACAD10, ACSL1, ACSM3, ACTB, ACTL6B, ACTR1A, ADAM10, ADAM15, ADAM23, ADAMTS4, ADCY1, ADCY3, ADD1, ADD3, ADH1C, ADSS1, AFAP1L2, AFG2A, AFM, AGPAT2, AGT, AGXT, AHCY, AHNAK, AIMP2, AK2, AKAP12, AKAP9, AKR1C2, AKR1C3, ALAD, ALDH1L2, ALDH3B1, ALDH4A1, ALDOA, AMFR, AMIGO2, AMY1B, ANAPC5, ANKS4B, ANP32A, ANP32E, ANXA2, ANXA4, AP1B1, AP1M2, AP3S1, APBB1, APIP, APOA2, APOB, APOE, APPL1, APRT, ARFIP2, ARG2, ARHGAP22, ARHGAP25, ARHGEF1, ARHGEF16, ARHGEF4, ARHGEF6, ARL4A, ARL6IP1, ARMC8, ARRB1, ARSI, ART3, ASB4, ASB9, ASF1B, ASL, ASNS, ASRGL1, ASS1, ATAD2, ATCAY, ATF4, ATP2B4, ATP5F1D, ATP5PO, ATP6AP1, ATP6V0E1, ATP6V1H, ATRNL1, AURKA, AURKB, AXIN2, B3GNT8, B4GALT2, B4GALT4, BAG2, BARD1, BASP1, BCAP31, BCAR1, BCL3, BHMT, BID, BIRC5, BLK, BLVRB, BMERB1, BMP4, BMP7, BRD8, BTK, BTN1A1, BUB1B, BUD31, BYSL, BZW2, C16orf46, C19orf67, C2orf76, CA12, CA2, CACYBP, CALML6, CALR, CAMK2B, CAMK2N1, CAPN15, CARM1, CASK, CASP4, CASP9, CAVIN3, CBLL1, CBR1, CBX4, CBY1, CC2D2A, CCBE1, CCDC102A, CCDC15, CCDC33, CCDC83, CCDC88A, CCL13, CCL21, CCL5, CCN2, CCNB1, CCND1, CCND2, CCNF, CCNG1, CCNG2, CCT4, CCT6A, CCT8, CD2, CD22, CD28, CD320, CD37, CD40, CD44, CD83, CDC20, CDC23, CDC25B, CDC26, CDC27, CDC42, CDC42EP3, CDC7, CDH1, CDH13, CDH16, CDH2, CDK1, CDK17, CDKN1A, CDKN2C, CEBPZ, CENPF, CENPH, CENPK, CENPQ, CENPU, CEP72, CEP76, CERS4, CES2, CFAP206, CFL2, CFLAR, CFP, CHAF1A, CHEK1, CHI3L1, CHKB, CHRND, CHST11, CHST15, CIART, CIDEC, CILK1, CIRBP, CISH, CLDN23, CLDN7, CLDN8, CLPTM1L, CNOT4, CNTN1, COL11A2, COL1A2, COL6A1, COLGALT1, CORO1B, CORO7, COTL1, COX5B, COX7A2, COX8A, CP, CPOX, CPQ, CPSF2, CRABP2, CRK, CRLF3, CRYAB, CSF3, CSF3R, CSGALNACT2, CSK, CSNK1A1, CST9, CTAG1B, CTBP1, CTNNA1, CTSD, CTSG, CTSL, CTTNBP2NL, CUL1, CUL2, CUX1, CXCR4, CYBA, CYBB, CYLD, CYP19A1, CYP2R1, CYP3A4, CYP7B1, DAG1, DAZL, DBP, DCK, DCTPP1, DDT, DDX28, DDX5, DEFB124, DEK, DENND4A, DESI2, DHFR, DHODH, DHPS, DHRS9, DHX40, DIMT1, DIS3, DKK1, DLG3, DMTN, DNAH5, DNAJA2, DNAJB4, DNAJC2, DNAL1, DNM3, DNMT1, DOCK2, DPY19L1, DPYS, DRAM1, DRAM2, DRD2, DSG1, DSN1, DTL, DTX1, DUS2, DUSP26, DUSP8, DUT, DYNC1LI1, DYNLL1, E2F5, EAF2, ECI1, ECT2, EGLN3, EIF2S1, EIF3G, EIF4G2, EIF5, ELF5, ELOVL1, ELOVL3, EMB, EMC1, EMCN, EMP3, EMSY, EMX2, ENDOD1, ENO2, ENPP1, ENPP2, ENTPD3, EOMES, EPHA2, EPHA4, EPHB6, EPRS1, ERBB4, EREG, ERGIC1, ERP44, ESR1, EXOC7, EZH2, F12, F2R, F7, F9, FABP5, FADS3, FAH, FAM111A, FAM162A, FAM171A1, FAM20A, FAM32A, FAM86B2, FANCD2, FANCG, FAR2, FARSB, FBLIM1, FBP1, FBXO4, FBXW4, FCGR2C, FCN2, FETUB, FGF1, FGF2, FGF5, FGFR4, FKBP8, FLOT2, FMN2, FN1, FNDC3B, FOXA2, FOXC1, FRAS1, FRMD4A, FRRS1, FRYL, FSTL1, FYCO1, FYN, G6PD, GAA, GABRG2, GADD45A, GAL, GALK1, GALNT5, GAS2L1, GBX2, GDAP1L1, GDPD1, GEM, GEMIN7, GJB2, GLIPR1, GLOD4, GLP1R, GLT8D2, GNB2, GNB4, GNG10, GNG11, GNG12, GNG5, GNGT2, GNRHR, GOLGA2, GOLGA8A, GPAM, GPC4, GPX4, GRAMD2A, GREB1, GRIA3, GRPEL1, GSPT1, GSS, GSTO1, GSTT2, GTF2A1, GTF2H2, GXYLT2, GZMA, GZMB, H2AC16, H2AJ, H2BC12, H3C10, H4C4, H4C5, H4C6, HAUS2, HCFC1, HCK, HDAC1, HDAC2, HDAC4, HECTD3, HERPUD1, HEY2, HGS, HHEX, HIF1A, HIPK1, HLA-B, HLA-DQA1, HLA-E, HMGA2, HMGN4, HMGN5, HNRNPA1, HOMER3, HPRT1, HPSE, HPSE2, HRAS, HS3ST3A1, HS6ST2, HSD11B1, HSD17B1, HSD17B12, HSD3B1, HSF4, HSPA1A, HSPA1B, HSPA4L, HSPA8, HSPH1, HTATIP2, HTATSF1, HYLS1, IAPP, IARS1, ICE2, ID1, IDH1, IDH3B, IDO1, IDS, IER5, IFI27, IFI6, IFIT3, IFNA14, IFRD2, IGF1R, IGF2R, IGFBP2, IGFBP5, IKBIP, IKZF2, IL10, IL10RB, IL15RA, IL18R1, IL1B, IL1RAP, IL4R, IL6ST, IL9, ILRUN, IMMT, IMPA1, INO80D, INPP5E, INPP5K, INS, INSR, IPO5, IQGAP2, IRAG1, IRAK4, IRF1, IRF7, ISG15, ITCH, ITGA1, ITGAL, ITGB3BP, ITLN1, IVL, IVNS1ABP, IYD, JAG1, JAK1, JDP2, JUN, JUND, KBTBD12, KCNJ15, KCNK15, KCNQ1, KDM4B, KDM6B, KERA, KHDC3L, KIF15, KIF1B, KIF20A, KIF20B, KIF22, KIF26A, KIF2A, KL, KLF11, KLF4, KLHL26, KMT2C, KMT5A, KNL1, KNSTRN, KNTC1, KPNA2, KRT13, KRT17, KRT18, KRT2, L1CAM, LAD1, LAMB1, LAMB2, LAMC2, LAMC3, LAMP2, LANCL1, LARGE1, LCE3C, LCP2, LDHA, LEFTY2, LEPR, LGALS1, LGALS9, LIG1, LIN7B, LINGO1, LLGL2, LMAN1, LMCD1, LMO4, LOC728392, LOX, LPCAT2, LPCAT3, LPXN, LRIG1, LSP1, LY6E, LY75, LYN, LYSMD2, MACIR, MACROD2, MAD1L1, MAFB, MAGEA12, MAN1C1, MAN2A2, MAP2K1, MAP2K2, MAP3K10, MAP3K8, MAP4K4, MAP7D2, MAPK13, MAPK14, MAPK8, MAPK9, MAPKAPK2, MAPKAPK5, MBD4, MC1R, MCCC1, MCCC2, MDH1, MDK, MED24, MEGF6, MERTK, MEST, MICALL2, MKNK2, MLPH, MME, MMP1, MN1, MNAT1, MOB3A, MOGAT2, MORC4, MORF4L2, MPHOSPH6, MPL, MPP1, MRC1, MRPL13, MRPL43, MRPL58, MRPS12, MRPS18B, MSH2, MSH4, MSL2, MSRB1, MSRB2, MT1F, MTAP, MTERF1, MTHFD1, MTMR6, MTNR1A, MTUS1, MTX3, MVK, MX2, MYH6, MYL4, MZT1, NAB2, NAE1, NAMPT, NAP1L1, NASP, NAT1, NAXD, NBN, NCF2, NCOR2, NDN, NDRG2, NDUFA1, NDUFA6, NDUFAF4, NDUFB10, NDUFB8, NDUFS1, NDUFS3, NEFM, NEUROD2, NFATC2, NFIA, NFKBIB, NFYA, NFYB, NFYC, NGEF, NHSL1, NIPSNAP2, NKAIN3, NME1, NME4, NMI, NNMT, NNT, NOL7, NOLC1, NOX1, NPEPL1, NPFF, NR1I2, NR2E3, NR2F1, NRAS, NRIP1, NSUN7, NT5C1B, NTN1, NUDC, NUDT1, NUDT15, NUDT2, NUP188, NUP205, OAF, OASL, OCA2, OCRL, OLAH, OLFM1, OLIG3, OR5B3, OR5D14, OS9, OSMR, OVOL2, OXLD1, PA2G4, PAFAH1B1, PAFAH1B3, PAFAH2, PAGR1, PAICS, PAK1, PAK2, PANK3, PAOX, PAPSS2, PARM1, PARP15, PAWR, PAX2, PAX9, PBX2, PCCB, PCDH17, PCDHGB6, PCK2, PCOLCE, PCYT2, PDE4D, PDE8B, PDGFA, PDGFD, PDPK1, PDX1, PDZD11, PDZK1IP1, PECAM1, PELI1, PELO, PEX13, PFKL, PFN2, PGK1, PGS1, PHF8, PI15, PIAS2, PIAS4, PIK3CA, PIK3CG, PIK3R1, PIK3R2, PIK3R4, PIMREG, PIPOX, PITPNM2, PIWIL1, PJA2, PKD2, PKP2, PLA2G10, PLA2G4D, PLCB1, PLCG2, PLD2, PLEKHB1, PLG, PLK4, PLOD2, PLPP1, PLSCR1, PM20D2, PMAIP1, PMEPA1, PNKP, PNN, PNP, POLD4, POLR1A, POLR2J, POLR2L, PPIA, PPM1B, PPP1CC, PPP1R11, PPP2CA, PPP2R1A, PPP2R5C, PPP4R3A, PRCP, PRDM1, PRDX1, PRKAA1, PRKAG2, PRKAR1A, PRKAR2A, PRKCE, PRKCG, PRKD3, PRMT1, PRNP, PRSS2, PRSS23, PRSS27, PRSS8, PSAT1, PSMA7, PSMB1, PSMB6, PSMB9, PSMC5, PSMD1, PSMD10, PSMD13, PSMD6, PSMD8, PSME1, PTAFR, PTCH1, PTEN, PTGES, PTK2B, PTN, PTPN22, PTPRCAP, PTPRN2, PTPRS, PTTG1, PWP2, PXDN, PXMP2, PYCR1, PYGL, QRFP, RAB11B, RAB20, RAB31, RABGAP1L, RAC1, RAC3, RAD21, RAD51D, RAF1, RAI14, RALBP1, RALGAPA2, RAP1A, RAPGEF4, RARG, RASA1, RASGEF1B, RB1, RB1CC1, RBBP7, RBIS, RBM22, RBM8A, RBSN, RBX1, RCAN1, RCC1, RCE1, REEP6, REG1B, RFC3, RGS1, RIBC2, RIOK3, RIPK2, RIT1, RMI1, RMND5A, RNASE1, RNF43, ROS1, RPA3, RPL10, RPL12, RPL13A, RPL17, RPL18, RPL27, RPL28, RPL34, RPL36AL, RPL38, RPL41, RPL7A, RPLP0, RPRM, RPS27A, RPS5, RPS6KA4, RRBP1, RRP9, RTL6, RTL9, RTN3, RTRAF, RYK, S100A11, S100A8, S100B, SAA1, SALL2, SAMD5, SART3, SAT1, SAYSD1, SCGB1D1, SCN1B, SDHA, SECISBP2L, SELENOP, SELENOW, SELPLG, SEMA3F, SERF2, SERPINH1, SESN3, SETDB1, SFN, SGCE, SGK1, SH3BP5, SH3GLB1, SHB, SHCBP1, SIAH2, SIGIRR, SIN3A, SKIL, SLC13A2, SLC15A2, SLC16A1, SLC16A3, SLC16A4, SLC18A1, SLC1A5, SLC22A2, SLC29A1, SLC2A4, SLC2A4RG, SLC30A1, SLC30A6, SLC31A1, SLC31A2, SLC34A1, SLC35A5, SLC35E3, SLC3A2, SLC44A3, SLC4A7, SLC67A1, SLC9A1, SLC9A5, SLC9D1, SLCO1B3, SLCO2A1, SLCO4A1, SLIT2, SLK, SLPI, SMAD3, SMAD6, SMC4, SMIM19, SMOX, SMPD1, SMS, SNAI2, SNAP47, SNAPC4, SNRPG, SNX24, SNX3, SNX33, SOCS3, SOD2, SOS1, SOX6, SPAG1, SPAG9, SPECC1L, SPG11, SPIC, SPRY2, SPTBN1, SREBF1, SREBF2, SRPK2, SSRP1, ST18, ST3GAL6, ST6GAL1, ST6GALNAC3, STAM, STAP2, STAT4, STAU2, STBD1, STC1, STC2, STEAP4, STIM1, STK17A, STK17B, STK32B, SUGT1, SV2A, SYNJ2BP, SYT17, TAF11, TAF13, TAF1A, TAF5L, TAOK1, TBATA, TBCE, TBPL1, TCF12, TCF19, TCP1, TDP1, TENM4, TERF1, TEX30, TGFA, TGOLN2, TGS1, THBS1, TIMELESS, TIMM10, TIMM10B, TIMP2, TIPIN, TK1, TLCD4, TLE3, TLE4, TLL2, TMBIM6, TMEM131L, TMEM158, TMEM178A, TMEM181, TMEM230, TMEM25, TMEM44, TMEM45A, TMEM45B, TMEM50A, TMOD1, TMPO, TNFAIP8, TNFRSF11B, TNFRSF17, TNFRSF1B, TNFSF9, TOP1, TOP2A, TP53INP1, TP53INP2, TP73, TPCN2, TPR, TRAF4, TRAF6, TRAK2, TRIM21, TRIM24, TRIM28, TRIM9, TRIP6, TRIT1, TRPC4, TRPM3, TSC22D3, TSHB, TSN, TSPAN12, TSPAN33, TTC14, TTC39A, TTL, TUBGCP4, TXN, TYMP, TYMS, TYRP1, UAP1, UBA3, UBA52, UBE2B, UBE2C, UBE2I, UBE2L6, UBE2NL, UBQLN2, UBQLN4, UBXN1, UBXN11, UBXN7, UCK1, UGT8, ULK2, UPP1, UQCR11, UQCRHL, USP1, VARS1, VDR, VEGFA, VEGFC, VIM, VIPR1, VKORC1, VOPP1, VPS36, WBP11, WDFY2, WDR62, WDR73, WEE1, WIPI1, WNT10A, WNT16, WNT5A, WNT9B, WWP2, XPOT, XRCC5, YEATS2, ZAN, ZBTB17, ZBTB24, ZBTB8A, ZCCHC24, ZCCHC8, ZDHHC9, ZFP57, ZKSCAN1, ZMAT3, ZMYND11, ZNF169, ZNF248, ZNF263, ZNF569, ZNF773, ZNF804A, ZNF888, ZWINT, ZZEF1

Column: ADVS-8-2101458-s013.xlsx-S_Table_8_3_GSE21032-Unnamed_79
Caption: Supporting Table 8.3  Click here for additional data file
Genes (1148): AADAT, ABCB1, ABCB10, ABCB9, ABCG1, ABCG2, ABRAXAS2, ACADM, ACADVL, ACAP2, ACBD5, ACER2, ACO1, ACOT6, ACP5, ACSL5, ACTA1, ACTA2, ACTB, ACTN2, ADA, ADAM17, ADAM32, ADARB1, ADCY7, ADCYAP1, ADH1C, ADRB2, AFP, AGTR1, AIFM2, AIM2, AKAP13, AKR1C3, AKR7A3, AKT1S1, ALCAM, ALDH1B1, ALDH2, ALDH3B2, ALG8, ALX1, ALYREF, AMACR, AMY1A, AMY1C, ANAPC1, ANAPC11, ANAPC13, ANKRD6, ANKS3, ANKZF1, ANTXR1, ANXA1, AP3D1, APLP2, APOA5, APOBEC3B, APOC1, APP, APPL2, AQP1, AQP7, ARAP3, ARFGAP3, ARFRP1, ARGLU1, ARHGAP33, ARHGEF11, ARL4A, ARL4D, ARL6IP5, ARLN, ARMC8, ARPC5, ARRB1, ARSA, ARSD, ASAP1, ASAP2, ASB2, ASCC3, ASTN2, ATE1, ATF4, ATG101, ATG12, ATG14, ATG2A, ATG5, ATOX1, ATP5F1A, ATP5F1E, ATP6V0C, ATP6V0E2, ATXN7L1, AURKA, AUTS2, AXIN1, B4GALNT3, B4GALT1, B4GALT6, BAG1, BAIAP2, BAK1, BARD1, BATF, BBLN, BBX, BCAS1, BCL2L1, BCL2L15, BCL6, BDKRB2, BET1L, BEX1, BGN, BIK, BIN2, BIRC3, BMP1, BMP7, BMPR2, BPGM, BRD7, BRD9, BTG1, BTG2, BYSL, C19orf67, C1GALT1, C3orf49, C4BPA, C9orf152, CA10, CACNA1D, CACNB3, CALM3, CALML4, CAMK1, CAMK2D, CAPN1, CAPN5, CASP8AP2, CCAR1, CCDC137, CCDC85B, CCDC85C, CCDC92, CCNA1, CCNA2, CCNB1IP1, CCNB3, CCNG1, CCNH, CCNO, CCR2, CCR7, CCSER2, CD14, CD2, CD22, CD36, CD38, CD4, CD44, CD72, CD9, CDC14A, CDC20, CDC25A, CDC42SE2, CDCA3, CDCA7, CDH1, CDH3, CDK1, CDK2AP1, CDK6, CDKN2B, CDKN3, CEBPD, CEBPG, CEBPZ, CELF6, CEMIP2, CENPA, CENPF, CENPK, CENPT, CEP192, CEP70, CFAP70, CFHR5, CFLAR, CGA, CHCHD10, CHD4, CHEK1, CHEK2, CHI3L1, CHMP4B, CHST15, CHURC1, CITED1, CKS2, CLASRP, CLCF1, CLDN3, CLDN4, CLDN6, CLDN8, CLEC2B, CLU, CMC2, CNKSR3, CNNM4, COA1, COL10A1, COL11A1, COL15A1, COL1A2, COL7A1, COPS5, COQ9, COX6C, COX7A2, COXFA4L2, CP, CPSF1, CPT2, CRAT, CRBN, CRIP1, CRIP2, CRK, CRLF1, CRNN, CSHL1, CSPG4, CST9L, CSTF2, CTDSPL, CTHRC1, CTNNA1, CTPS2, CTTN, CUL5, CWF19L1, CWH43, CXCL1, CXCL11, CXCL12, CYP21A2, CYP24A1, CYP2B6, CYP2E1, CYP2R1, CYP3A5, CYP4F2, CYP51A1, CYSTM1, CYTH1, CYTH4, DAAM1, DAB2, DAPK1, DAZAP1, DBNL, DCLRE1A, DCXR, DDR1, DDX1, DDX3X, DDX49, DDX60, DEFB125, DELE1, DENND4C, DEPDC1B, DGAT1, DHRS7, DIAPH1, DKK2, DKK3, DLAT, DLGAP3, DLST, DNAJB2, DNAJB9, DNAJC21, DNAJC3, DNM1, DOCK4, DOK5, DPF3, DPM1, DTX1, DUSP12, DUSP14, DUT, DYNLL2, DYNLT1, DYSF, DZIP1, E2F5, E2F8, EBF3, ECM1, EEF2, EGR1, EID1, EIF2B1, EIF3H, EIF3M, EIF5, ELF5, ELK3, ELMO1, ELMOD2, ELOA, EMC6, EMID1, EML4, EMP3, ENDOD1, ENO1, EPHA1, EPHX2, EPN2, ERAP1, ERBB2, ERCC1, ERO1B, ESAM, ETFBKMT, ETS1, EXOSC3, F10, F2RL1, F8, FABP4, FABP5, FAM110B, FAM149A, FAM149B1, FAM153A, FAM47C, FAM91A1, FANCI, FBP1, FBXO45, FBXO9, FCER1A, FCN1, FCN3, FGD1, FGF19, FGFR1OP2, FGL2, FKBP5, FLVCR2, FMOD, FN1, FOXC1, FOXD2, FOXF2, FOXP1, FSHR, FSTL1, FUBP3, FUCA1, FXN, FXYD3, FZD5, FZR1, GAB2, GABRG3, GADD45G, GALNT6, GAN, GAPDH, GAPDHS, GAST, GATB, GDA, GDI2, GDNF, GEM, GFOD1, GFUS, GGH, GIMAP4, GIMAP5, GINS2, GJB2, GJB3, GK5, GLB1, GLG1, GLRA2, GLUL, GMDS, GMEB1, GMPS, GNAI3, GNB3, GNB4, GNG11, GNG13, GNG7, GNGT1, GNPAT, GNRH1, GOT2, GPNMB, GPR19, GPR4, GPR65, GPS1, GRHPR, GRIA4, GRIK1, GRIK2, GRM3, GSN, GSTA1, GSTM1, GSTO1, GTF2B, H1-0, H2AC4, H2AX, H2AZ2, H2BC11, H3C2, H3C4, H4C12, H4C13, H4C6, H4C9, HADH, HBEGF, HBP1, HBS1L, HCAR2, HCK, HCST, HDAC2, HECA, HERC2, HERPUD1, HEY1, HGD, HGFAC, HIVEP2, HLA-C, HLA-DQA1, HLA-DRB1, HLA-G, HMGB3, HMGCS1, HMGCS2, HMMR, HNMT, HNRNPH2, HNRNPM, HOXA1, HOXA4, HOXA7, HOXC8, HPN, HS3ST1, HSD17B11, HSF1, HSF4, HSH2D, HSP90AA1, HSPA1A, HSPA2, HSPA9, HSPD1, ICAM1, ID1, IDH2, IER3, IFI27, IFI44L, IFNA16, IFT80, IGF2BP1, IGF2BP3, IGFBP1, IGFBP4, IKBIP, IKBKB, IKBKE, IL12B, IL1A, IL1R1, IL1R2, IL7R, INHA, INHBA, INHBE, INPP4B, INPP5A, IPPK, IQGAP2, IREB2, IRF2, IRGM, IRX3, ITGA2B, ITGA5, ITGAE, ITM2B, JAK3, JMJD6, JPT1, JRKL, KCNK4, KCNQ2, KCNU1, KDELR3, KDR, KIAA0232, KIF11, KIF1C, KIF20A, KIF20B, KIF3C, KIF4A, KLF4, KLHDC2, KLK3, KMO, KMT5B, KRT18, KRT33B, KRT81, KRTAP5-2, KTN1, LAMC2, LAMP2, LAMP3, LAPTM4B, LAPTM5, LAX1, LBR, LDB1, LDHA, LDHB, LDHC, LDLR, LDLRAD4, LEFTY1, LFNG, LGALS3, LGALS4, LGALS9, LHFPL6, LIG4, LIMA1, LIMS3, LMAN1, LMO7, LONP2, LPL, LTK, LYN, LYPLA1, LYZ, MAB21L4, MADCAM1, MAGEA1, MAK16, MALL, MANEA, MAP2K1, MAP2K2, MAP3K13, MAP3K14, MAP3K2, MAPK1, MAPK10, MAPK11, MAPK12, MAPT, MARCO, MARVELD2, MAT2A, MATK, MAZ, MB21D2, MBIP, MBTPS1, MC2R, MCAM, MCL1, MCM3, MCM4, MDK, MED24, MEF2D, MELK, MERTK, MET, MFN1, MFSD11, MGST1, MIIP, MKI67, MKRN1, MLF1, MLH3, MLKL, MLLT6, MMP25, MNT, MOV10, MRC1, MRPL19, MRPL35, MRPL4, MSH5, MSLN, MT1A, MT1X, MTFR1L, MTG2, MTHFD2, MTOR, MUC20, MX1, MX2, MYBL1, MYC, MYCN, MYH10, MYH14, MYL4, MYLK, MYNN, MYO1E, MYT1, N4BP2L1, N4BP2L2, NAA20, NAA38, NABP1, NAMPT, NAT1, NCBP2, NCKAP1, NCLN, NDEL1, NDUFA11, NDUFAB1, NDUFB2, NDUFC1, NEDD1, NEFL, NELL2, NF2, NFATC1, NFIL3, NFKB2, NFYA, NFYB, NGDN, NID2, NINL, NKAIN3, NLRP1, NLRP4, NME2, NNAT, NOD2, NOL10, NOP16, NPAT, NPHP1, NPHS2, NPIPB3, NPM1, NPM3, NPTX1, NR2F2, NR3C1, NR6A1, NRTN, NSD3, NT5DC2, NT5DC3, NTNG1, NUCLEOLIN, NUDT4, OAS2, OGDH, OLR1, OMP, OPN3, OR10H2, OR5L1, OR7D2, ORC6, OSBPL1A, OSGEPL1, OSR2, OTP, OVOL3, OXA1L, P2RX3, P2RX4, PADI2, PAH, PAK5, PANK2, PAPPA, PAPSS1, PAQR6, PARN, PBDC1, PBX1, PBX3, PCDHA7, PCK1, PCNA, PCTP, PDE1A, PDGFB, PDGFRA, PDHA1, PDK4, PDLIM1, PDLIM3, PDLIM5, PDLIM7, PDZD8, PECR, PEX1, PFKP, PFN2, PGK2, PGM2, PGS1, PHC2, PI4K2A, PIAS4, PIGH, PIK3C2A, PIK3CB, PIK3CD, PIK3CG, PIK3R1, PIK3R2, PIMREG, PIPOX, PISD, PKMYT1, PLA2G12A, PLA2G7, PLA2R1, PLAC8, PLGRKT, PLPP3, PMPCB, PMS1, POLB, POLR1H, POLR2A, POLR3B, POU2AF1, PPDPF, PPFIA1, PPFIA2, PPIC, PPIL4, PPM1E, PPP1CA, PPP1R12A, PPP1R13B, PPP1R14A, PPP1R14B, PPP1R14D, PPP1R27, PPP2R5D, PPP6R3, PRKAA2, PRKAB1, PRKACA, PRKAG3, PRKAR2B, PRKCD, PRKCG, PRKCH, PRKDC, PRKX, PRR11, PRR3, PRX, PSCA, PSMB1, PSMB7, PSMC6, PSMD11, PSMD13, PSMD2, PSMD6, PSMD9, PSME1, PSME2, PSMG2, PSPC1, PTCD1, PTGS2, PTK7, PTN, PTP4A3, PTPN5, PTPN6, PTPRB, PTPRC, PUF60, QPRT, RAB13, RAB15, RAB31, RABGAP1L, RABGGTA, RAC1, RAC2, RAI14, RALA, RALYL, RANGAP1, RAP1B, RAPGEF4, RAPGEF5, RARA, RASGEF1B, RASGEF1C, RB1, RBM39, RBP4, RDH11, RERGL, RFC3, RGS10, RGS14, RGS18, RIMKLB, RIN2, RIOK1, RIPK2, RLF, RNASEH2A, RND3, RNF125, RNPEP, RNPS1, ROCK2, RPAP1, RPE, RPL13, RPL18A, RPL19, RPL3, RPL35A, RPL36A, RPL37, RPLP1, RPS26, RPS27, RPS6, RPS6KA5, RPS6KB1, RPS6KB2, RRAS2, RRM2, RRS1, RSPO1, RSPO3, RTN4, RTRAF, RUNX1T1, RUVBL1, RXRB, RYR1, S100A10, S100A11, S100A2, S100A7, SACS, SAP30, SAPCD1, SAR1A, SART1, SASH1, SATB1, SATB2, SBDS, SCAF11, SCAPER, SCML1, SCYL3, SEBOX, SEC13, SEC23B, SEC63, SEL1L, SEMA4D, SEMA6A, SERPINB7, SERPINE1, SERPINF2, SFN, SGK1, SH2B3, SHC1, SHCBP1, SHLD2, SHMT1, SHMT2, SHOX, SKAP1, SKIC2, SKIC8, SLBP, SLC12A1, SLC16A1, SLC16A3, SLC16A9, SLC22A23, SLC22A4, SLC22A7, SLC25A10, SLC25A19, SLC25A36, SLC25A51, SLC27A6, SLC29A1, SLC2A1, SLC37A4, SLC38A10, SLC39A5, SLC39A6, SLC44A5, SLC45A1, SLC4A1, SLC6A2, SLC6A7, SLC6A9, SLC7A5, SLCO2A1, SLCO4C1, SMAD4, SMAD6, SMC1A, SNAPC3, SNAPC4, SNRK, SNRPD1, SNTB2, SNX24, SNX3, SOAT1, SOCS1, SOCS5, SORBS2, SORL1, SPAG5, SPAST, SPCS1, SPHK1, SPINDOC, SPINT2, SPOCK3, SPTA1, SPTAN1, SREBF2, SRM, SRPX2, SRRM1, SRSF5, SSBP1, SSBP2, SSH1, ST7, ST8SIA4, STAT4, STAT5A, STC2, STIP1, STK17B, STK38, STMN1, STMN3, STRADA, SUCLG2, SUPT20H, SUPT4H1, SV2B, SYNCRIP, SYNPO2, SYT6, SYTL2, SYVN1, TAC1, TAF12, TAF9, TAPBP, TASL, TBC1D1, TBCCD1, TCAIM, TESC, TESK1, TESPA1, TEX30, TFDP2, TFRC, TGFB2, TGFBR3, TGIF1, TGIF2, TGM2, TGOLN2, THAP12, TIAM1, TK1, TLE1, TLE2, TLL2, TLN1, TLR1, TLR7, TMEM185B, TMEM204, TMPO, TMPRSS4, TMT1A, TNFAIP6, TNFSF14, TNPO2, TP53, TP53INP1, TP73, TPP2, TPR, TPST1, TPX2, TRAM2, TRAT1, TRIB1, TRIM22, TRIM38, TRIM44, TRIO, TRIP13, TRNT1, TRPC3, TRPS1, TRPV2, TRPV6, TSC22D1, TSG101, TSLIG3A, TSPAN13, TUBA1B, TUBA4A, TUBA8, TUBB, TUBG1, TULP4, TXN, TXNIP, TYMS, TYR, U2SURP, UAP1L1, UBA52, UBAP2L, UBE2G1, UBE2N, UBE2S, UBE2V1, UBE2W, UBLCP1, UBQLN2, UBR1, UGCG, UGGT1, UNG, UNKL, UROD, USP22, UTF1, VAV3, VCAM1, VEGFA, VGLL3, VIM, VMP1, VPS28, VPS36, VTI1A, VTI1B, VTN, VWA1, VWF, WASHC4, WBP11, WDHD1, WDR41, WDR45, WNT11, WNT9B, WT1, WTAP, WWC1, XK, XPO7, XRCC5, YAF2, YBX3, YPEL4, ZBTB17, ZBTB7B, ZC3H12C, ZDHHC11, ZEB2, ZFP36, ZFP36L1, ZMAT3, ZMYND8, ZNF212, ZNF292, ZNF304, ZNF326, ZNF362, ZNF431, ZNF513, ZNF595, ZPR1, ZSCAN18, ZWILCH

Column: ADVS-8-2101458-s013.xlsx-S_Table_8_3_GSE21032-Unnamed_80
Caption: Supporting Table 8.3  Click here for additional data file
Genes (1154): AASDHPPT, ABCC3, ABCC5, ABHD6, ABLIM1, ACAA1, ACADS, ACOT7, ACOXL, ACSBG1, ACSL1, ACSL3, ACTN1, ACTN4, ADAMTS12, ADAMTS5, ADAT2, ADCY2, ADD3, ADM, ADTRP, AFF4, AGAP1, AGFG1, AGTR1, AGTR2, AHNAK, AHR, AIF1, AIRE, ALAD, ALCAM, ALDH2, ALDH3A2, ALG13, AMD1, AMFR, AMIGO1, AMIGO2, AMMECR1, AMY2A, ANKEF1, ANKH, ANKRD12, ANKRD33B, ANKS6, ANP32A, ANXA3, ANXA8L1, AOX1, AP1B1, APOC1, APOD, APTX, AQP9, AR, ARAP1, ARFIP2, ARHGAP27, ARHGEF11, ARRDC2, ARSB, ARSH, ASB13, ASNS, ASPN, ASS1, ATF3, ATIC, ATP1A1, ATP2B1, ATP5PB, ATP5PD, ATP6V1C1, AURKB, AZGP1, B9D2, BAD, BAG3, BANP, BASP1, BBLN, BCL2A1, BCL6, BIRC5, BLOC1S1, BMP1, BMP2, BMP4, BMPR1A, BRAF, BRD2, BRD3, BRI3BP, BTRC, BUB1B, BUD31, C10orf95, C11orf65, C14orf119, C17orf75, C6orf58, C8A, CA3, CABLES2, CADPS2, CALCA, CALR, CALU, CAMK2B, CAMK2G, CANX, CAPN7, CBFA2T3, CBFB, CBLC, CCDC126, CCL3, CCL5, CCNB1, CCNB1IP1, CCND1, CCNE1, CCNG1, CCNG2, CCP110, CCR3, CCR5, CCR7, CCS, CD163L1, CD1D, CD247, CD3D, CD40, CD55, CD58, CD63, CD80, CD9, CD93, CD99, CDA, CDC20, CDC23, CDC27, CDC42EP5, CDC6, CDC7, CDCA8, CDH5, CDK1, CDK3, CDK6, CDK8, CDKN1B, CDKN1C, CDO1, CDT1, CDX2, CEACAM6, CEBPD, CEBPZ, CENPA, CENPE, CENPF, CENPM, CENPU, CEP76, CFAP20DC, CFB, CFHR1, CFLAR, CFTR, CHD6, CHD7, CHD8, CHEK1, CHI3L1, CHPF2, CHRDL1, CIAO1, CIITA, CKS2, CLASRP, CLCN6, CLCN7, CLDN2, CLDN7, CLGN, CLIC3, CLIP2, CLNS1A, CLTA, CLTRN, CLU, CMPK1, CMTM3, CMTR1, CNRIP1, CNTNAP1, COL10A1, COL17A1, COL1A2, COL27A1, COL4A5, COL5A2, COL7A1, COX10, COX17, COX6A2, COX6C, COX7B, COXFA4L2, CPT2, CREG1, CRIP1, CSDC2, CSF1, CSF1R, CSF2RA, CSTA, CSTF3, CTNNA1, CTSC, CTSD, CTSH, CUL4B, CUL5, CX3CL1, CXCL1, CXCL10, CXCL14, CXCL2, CXCL3, CXCL8, CXXC4, CXXC5, CYCS, CYLD, CYP24A1, CYP3A43, DAAM2, DAB1, DACH1, DAD1, DAPK1, DBNDD1, DBP, DCAF6, DCAF8, DCBLD1, DDX17, DDX39A, DDX6, DEFB128, DEPDC1, DEPDC1B, DGAT2, DHCR7, DHH, DHRS3, DIAPH3, DIO2, DLC1, DLGAP5, DMBT1, DNAAF1, DNAJB1, DNAJB2, DNAJC2, DNALI1, DNM2, DNMT3A, DNMT3B, DOCK2, DOK2, DOK6, DPM2, DRD4, DSG3, DSP, DST, DTL, DUSP4, DVL3, DYNC2I2, E2F1, E2F3, E2F4, E2F8, EDEM1, EEIG2, EFS, EHD2, EI24, EIF1, EIF2AK2, EIF2AK3, EIF2S3, EIF3I, EIF4A1, EIF4A3, EIF4E3, EIF4EBP1, EIF4G3, ELK1, ELOVL1, ELOVL7, EMC8, EMC9, ENAH, ENC1, ENDOU, ENO1, ENO2, ENPP5, ENTPD4, ENTPD8, EPHA1, EPHA7, EPHB6, EPS8, ERBB3, ERF, ERVW-1, ESPL1, ESS2, ETF1, ETS1, EVI2A, EXOC5, EXOSC1, EXOSC3, F11, F13A1, F2RL2, F3, FABP5, FABP7, FADS1, FADS2, FAM13A, FANCD2, FANCE, FARP1, FAS, FASN, FBRS, FBXO21, FBXO5, FBXW11, FBXW12, FCGRT, FCMR, FEN1, FERMT2, FFAR2, FGF13, FGF21, FGFR3, FGL2, FHL2, FKBP11, FLOT1, FN1, FOLR2, FOS, FOXG1, FOXN4, FREM1, FRMD6, FSCN1, FST, FTSJ1, FUCA1, G3BP1, GABRR1, GADD45B, GALC, GAPDH, GATA4, GCHFR, GDPD5, GFI1B, GFPT1, GFRA1, GHR, GINS1, GJA4, GLO1, GLRX, GNA13, GNB1, GNB3, GNB4, GNG10, GNG3, GNGT1, GNRH2, GOLT1B, GPLD1, GPN1, GPR183, GPR19, GPRC5B, GPSM1, GRB10, GRIK1, GRIK3, GRINA, GRK5, GSN, GSTA2, GSTM3, GSTO1, GXYLT2, GYS1, H1-0, H2AC14, H2AC17, H2AC18, H2AC6, H2BC21, H3-4, H4C1, H4C11, H4C12, H4C14, HAO2, HBG2, HCLS1, HDAC3, HDLBP, HEATR1, HEPACAM2, HERC3, HES1, HIF1A, HKDC1, HLA-DQB1, HLA-DRA, HLA-DRB1, HLA-F, HMG20B, HMGB2, HMMR, HNF1A, HNF1B, HNRNPR, HOXA11, HOXC4, HOXC6, HPGD, HPS1, HPS5, HSDL2, HSP90AB1, HSPA12A, HSPA1A, HSPA2, HSPA5, HSPBP1, HSPD1, HTR1F, HUS1, ICAM1, ICOSLG, ID1, IDI2, IFI16, IFI30, IFI44L, IFIT3, IFITM3, IFNAR2, IGFBP2, IGSF1, IKZF4, IL10RB, IL12RB1, IL17B, IL17RD, IL1RN, IL20RA, IL2RG, IL4, IL6, IL7R, ING5, INHBA, INSR, IRF3, IRF5, IRF8, ISG15, ITGA2, ITGA2B, ITGA4, ITGB1, ITGB5, ITK, ITPKA, IVD, IVL, JAK1, KANK2, KANSL1, KARS1, KAT6B, KCNJ3, KCNJ6, KCNK1, KCNQ3, KCNV1, KCTD9, KDM6B, KHSRP, KIAA1549, KIF21B, KIF5A, KIFC1, KIN, KIR2DS5, KIT, KITLG, KIZ, KLF14, KLF5, KLHDC8A, KLHL24, KLHL7, KLRD1, KMO, KNTC1, KPNA1, KREMEN1, KRIT1, KRT16, KRT19, KRTAP4-12, KXD1, LAMA5, LAMP2, LAPTM5, LATS2, LBH, LBR, LCN2, LDAF1, LDHB, LDLRAD3, LEPR, LGALS3, LHX6, LILRB1, LIMCH1, LIMK2, LIPE, LITAF, LIX1, LMNB1, LMTK1, LONP2, LOX, LPAR1, LPL, LPP, LRATD1, LRBA, LRP4, LRRC66, LSM2, LSR, LXN, LYRM7, MACROH2A1, MACROH2A2, MAD2L1, MAFK, MAGEA3, MAGEA6, MAGED1, MAGOH, MAK, MAN1A1, MAOB, MAP2K1, MAP2K4, MAP2K7, MAP3K20, MAP3K4, MAP4K4, MAP6, MAPK1, MAPK13, MAPK3, MAPK9, MAPKAPK2, MAPKAPK3, MARCKS, MARCO, MARK4, MBD4, MBNL1, MBOAT2, MC3R, MCL1, MCM2, MCM3, MCM4, MCM6, MCM7, MCOLN3, MDH1, MDK, ME3, MED1, MED12, MED21, MED9, MEGF6, MEIS2, MET, METTL3, MFHAS1, MFSD1, MFSD2A, MIB1, MID1, MIF, MINDY2, MKNK1, MLST8, MMP11, MMP2, MMP8, MMP9, MOB4, MOBP, MOGS, MPG, MPHOSPH9, MRI1, MRPL1, MRPL12, MRPL17, MRPL9, MRPS10, MRTO4, MSH3, MSR1, MT2A, MT3, MTHFD2L, MTMR11, MUC13, MUC15, MX2, MXD1, MXI1, MXRA8, MYB, MYC, MYCN, MYH7, MYH7B, MYH9, MYO10, MYO6, MYOM2, MYRIP, N4BP2L1, NAB1, NAGLU, NCAPD2, NCBP1, NCOA3, NDN, NDRG1, NDRG2, NDRG3, NDST2, NDUFC2, NECAB1, NECTIN2, NEFL, NEFM, NEK2, NELFCD, NET1, NEUROD4, NFATC1, NFE2, NFE2L3, NFIA, NFIC, NFKBIA, NFKBIZ, NFYA, NIT2, NKTR, NLGN4X, NNT, NOC3L, NOP2, NOP58, NOTCH1, NPEPL1, NPTN, NQO1, NR1H3, NR4A1, NRCAM, NRG4, NTF3, NTN1, NTN5, NUCLEOLIN, NUSAP1, OARD1, OAS2, OASL, ODC1, OGDH, OIT3, OLIG1, OR56B4, OR5D18, ORC3, OSTM1, OXT, PADI2, PAG1, PAK3, PAQR5, PARD6A, PARN, PARP1, PBK, PCDH7, PCED1A, PCK1, PCLAF, PCP4L1, PCSK6, PDAP1, PDCD4, PDE4DIP, PDGFRB, PEA15, PENK, PFKFB1, PFKFB4, PFKM, PGAM1, PGAM2, PGAP1, PGK1, PHB1, PHF14, PHLDA1, PI4K2A, PIK3AP1, PIK3CG, PIK3R1, PIK3R3, PIM1, PIP4K2A, PIWIL1, PKM, PKMYT1, PKP2, PLA1A, PLA2G10, PLA2G4A, PLA2G4F, PLAGL2, PLCD4, PLCG1, PLD2, PLEKHF2, PLXDC2, PLXNA1, PMP22, PNP, POF1B, POLA1, POLR2B, POLR2J, PON2, POSTN, POU1F1, PPARG, PPIC, PPID, PPP1CB, PPP1R10, PPP1R15A, PPP1R2, PPP1R8, PPP2CB, PPP2R5E, PRDX4, PRDX5, PRG3, PRKAB1, PRKACB, PRKCA, PROK1, PRR15, PRRC1, PRSS2, PRSS23, PSD3, PSIP1, PSMA7, PSMB2, PSMB8, PSMC1, PSMC4, PSMD1, PSMD10, PSMD12, PSMD3, PSME2, PSPH, PTBP1, PTEN, PTHLH, PTPN11, PTPN14, PTPRE, PTPRK, PTPRO, PUM1, PVALB, PVR, PYY, RAB11FIP2, RAB11FIP3, RAB15, RAB27B, RAB29, RAB5C, RAB5IF, RAB6A, RABL3, RAC2, RACGAP1, RAD51B, RAF1, RAMAC, RAN, RANBP2, RANGAP1, RASL12, RBBP8, RBKS, RBM28, RBM3, RBM47, RBP1, RBPJ, RCOR1, RDX, RELA, REN, REPIN1, RESF1, REV1, REX1BD, RFC2, RGS3, RHOBTB3, RHOH, RHOU, RIC8A, RNASE4, RNASET2, RNF122, RNF146, RNF44, RNH1, ROMO1, RPE65, RPL13A, RPL15, RPL19, RPL21, RPL22, RPL28, RPL3, RPL35A, RPL37, RPL4, RPLP0, RPLP2, RPN1, RPS17, RPS19, RPS27, RPS7, RRM1, RRM2, RRM2B, RRP9, RUBCNL, S100A11, S100A4, S100B, S100P, SAMD12, SAR1B, SARAF, SASH1, SAXO6, SC5D, SCG5, SCGN, SCLY, SCRIB, SCRN1, SDC1, SDC2, SDCBP, SDHB, SDR42E1, SEC22A, SEC31B, SEC63, SEL1L, SELENOH, SEMA3B, SEMA4B, SENP7, SEPHS2, SERHL2, SERPINB1, SERPINB2, SERPINE2, SESN2, SET, SFPQ, SH2D4A, SH3GL1, SH3GL2, SHFL, SHMT1, SIM2, SIRPA, SIRT1, SKA1, SLAIN1, SLAMF8, SLBP, SLC12A2, SLC12A4, SLC16A1, SLC22A23, SLC22A5, SLC24A5, SLC25A12, SLC25A5, SLC27A1, SLC2A10, SLC30A4, SLC35F2, SLC36A1, SLC39A5, SLC40A1, SLC41A2, SLC4A10, SLC5A12, SLC5A3, SLC7A11, SLFN12L, SLITRK3, SLX1B, SMAD3, SMARCA4, SMC1A, SMC3, SMC4, SMIM12, SMPDL3A, SNAI3, SNRPA1, SNX9, SOD2, SORL1, SOS1, SOX11, SOX2, SOX7, SOX9, SPON2, SPPL2A, SPRY2, SPTAN1, SQOR, SRP9, SRRT, SRSF1, ST14, ST3GAL3, ST3GAL6, ST6GAL1, ST8SIA4, STAMBPL1, STAP1, STAT5B, STK17B, STK24, STK32B, STX11, STX18, SUB1, SULT2A1, SUPT5H, SUPT7L, TACC2, TAF12, TAF13, TANGO6, TAP2, TAPBP, TAPBPL, TARBP1, TARP, TASOR, TBC1D10C, TBC1D2, TBC1D2B, TBCE, TC2N, TCEAL9, TCF21, TCF4, TCF7L1, TCP1, TENT5A, TET1, TFAP2B, TFF3, TFR2, TGM2, THBS1, THOC1, THRAP3, THTPA, TICAM2, TIMM8B, TIMP1, TJP3, TLR2, TMC5, TMC8, TMED10, TMEM243, TMEM263, TMEM35A, TMEM51, TMEM59L, TMEM71, TMEM87A, TNC, TNFAIP3, TNFAIP8, TNFRSF21, TNFSF14, TNNT3, TNPO1, TNS1, TP53, TP53I3, TP53INP1, TPCN1, TPD52, TPST1, TPX2, TRAF1, TRAF5, TREX2, TRIB2, TRIL, TRIM52, TRIO, TRIP13, TRPC6, TRPV4, TSC22D4, TSPAN11, TSPAN8, TSPYL1, TTC13, TTC9B, TTK, TTLL4, TUBB, TXNDC5, TXNIP, TXNRD1, UBAC1, UBE2F, UBE2J1, UBE2M, UBE2R2, UBE4B, UBQLN1, UCK2, USP1, USP18, USP9X, UTP18, VAMP4, VAV3, VCAM1, VPS28, VTI1A, VWF, WDR1, WDR45, WDR46, WNT16, WNT5B, WSB1, WSCD1, WT1, XAB2, XBP1, XCR1, XPNPEP1, XPO5, XYLT1, YIPF6, YME1L1, YWHAG, ZBTB4, ZDHHC16, ZDHHC21, ZFPM1, ZFR, ZNF134, ZNF22, ZNF296, ZNF335, ZNF354A, ZNF365, ZNF423, ZNF467, ZNF513, ZNHIT1, ZZZ3
